Paper: PMC10540496
Source: Rummagene, which extracts columns of genes from supplementary tables. Genes are given as human symbols even where the study used another organism, and not in the table's order.

Column: 12931_2023_2546_MOESM2_ESM.xlsx-Table_S3-Unnamed_132
Caption: We analyzed the transcriptomic data set GSE47460 from the LTRC [**2**]  Additional file 2: Table S1. Immune gene set signatures used in the GSVA pipeline to performed the unbiased clustering. Table S2. Extended gene set signatures with the epithelial and fibrosis associated signatures used in the GSVA to generate the correlation networks. Table S3. Hypergeometric test gene signatures for immune, epithelial and fibrosis related signatures. Table S4. Main clinical characteristics of D#1 y D#2. Table S5. Differences in immune cell signatures across clusters on D#1. Table S6. Differences in clinical characteristics and immune cell signatures across clusters on D#2. Table S7. Differences in clinical characteristics and immune cell signatures across clusters on D#1 filtering by upper lobes. Table S8. Differences in clinical characteristics and immune cell signatures across clusters on D#1 filtering by lower lobes. Table S9. Differences in clinical characteristics and immune cell signatures between upper and lower lobe. Results are expressed as median [95% coefficient interval] or mean (SD) as appropriate. Table S10. Main clinical characteristics of the validation cohort. Table S11. Statistically significant (adjusted p-value < 0.05) genes on the limma test of cluster 2 over cluster 1. Table S12. Gene ontologies enrichment of differentially express genes between the 2 clusters. On the left side the gene ontologies of the cluster 1 are represented (negative values of LgFC Cluster 2/Cluster1), on the right side the gene ontologies of the cluster 2 are represented (positive values of LgFC Cluster 2/Cluster1)
Genes (7): PAX2, DPT, COL13A1, DDB1, PCF11, REEP1, BID

Column: 12931_2023_2546_MOESM2_ESM.xlsx-Table_S3-Unnamed_163
Genes (7): USP18, COL6A3, EPAS1, SPAG5, FGF1, FZD9, RHOB
